Paper: PMC11268442
Gene lists read by software from the paper's tables and supplementary files (Rummagene). Names were converted to human gene symbols, whatever the organism studied; row order is not kept.

Column: NIHMS1967709-supplement-1.docx-2-Name
Genes (9): EARS2 UBE2F ANKS4B TLK1 YARS2 PLIN4 LAMP3 STAP1 PPP1R16B

Column: NIHMS1967709-supplement-1.docx-4-Name
Genes (24): BMF ABRAXAS1 PPP1R16B RASSF1 CCNG2 SLC33A2 ZFP90 FAM168B KCTD20 MMP27 ERP27 SLC6A2 HMGCS1 UBE2F RBM28 ABHD16A LMTK2 RSF1 SMIM20 PLIN4 DNASE1 YARS2 NCAPH GZF1

Column: NIHMS1967709-supplement-1.docx-5-Name
Genes (9): TRIM63 BTBD18 ACTN1 GDAP1L1 OR4D1 CUL4A TAS2R38 PHC1 ADGRB2

Column: NIHMS1967709-supplement-1.docx-6-Name
Genes (6): PPP1R16B EARS2 PLIN4 TLK1 LAMP3 UBE2F

Column: NIHMS1967709-supplement-1.docx-8-Name
Genes (16): RSF1 ABHD16A RASSF1 DNASE1 SMIM20 CCNG2 LMTK2 PPP1R16B ERP27 KCTD20 UBE2F NCAPH FAM168B PLIN4 SLC6A2 RBM28

Column: NIHMS1967709-supplement-1.docx-11-Name
Genes (10): NKAIN2 HES5 RFX7 CALN1 RHNO1 OBI1 UBE2F CD8B FBXW8 RSRP1

Column: NIHMS1967709-supplement-1.docx-13-Name
Genes (6): TDRP CBLIF CLASP1 G6PC1 PIAS1 CAPN9

Column: NIHMS1967709-supplement-1.docx-15-Name
Genes (10): STAP1 RILP CBLIF GPR15 OSGEPL1 CEP295NL ABRAXAS1 PPIL3 RBM18 NCAPH

Column: NIHMS1967709-supplement-1.docx-19-Gene
Genes (5): PLIN4 PPP1R16B ANKS4B UBE2F LAMP3

Column: NIHMS1967709-supplement-1.docx-22-Gene_names
Genes (21): DNAJC6 TNIP3 NAV1 BRINP1 FOXP1 BAIAP2 NOL10 FABP6 RHOU OLFM1 POR RNF144B DNAH9 NR5A2 PTPRN2 TIAM1 ELFN2 TGIF1 MTCH1 ZNF648 RBFOX1
